Paper: PMC7805108
Gene lists read by software from the paper's tables and supplementary files (Rummagene). Names were converted to human gene symbols, whatever the organism studied; row order is not kept.

Column: 13287_2020_Article_2088.nxml--Surface_marker
Caption: blood were subjected to flowcytometry and differentiation analysis. hUC-MSCs were positive for CD73, CD90, CD**1**  The expression analysis of hUC-MSC surface marker using flowcytometryCD73CD90CD105CD45CD34CD31CD166HLA-ABCHLA DR DP DQ
Genes (6): ALCAM, CD34, NT5E, PECAM1, PTPRC, THY1
